Paper: PMC6174915
Gene lists read by software from the paper's tables and supplementary files (Rummagene). Names were converted to human gene symbols, whatever the organism studied; row order is not kept.

Column: rru-10-135.nxml--Gene_symbol
Caption: viral oncogene homolog 1, lung carcinoma derived (MYCL) was observed in Cav-1-KD PC3 cells (**Table 1**)  Expression of molecules related to cancer metastasis in Cav-1-KD and Cav-2-KD PC3 cells, identified by RT2 Profiler PCR Array systemMGAT5MMP13MYCMYCLETV4FGFR4SRC
Genes (7): MYCL MGAT5 MYC SRC MMP13 FGFR4 ETV4
